Source: Rummagene, which extracts columns of genes from supplementary tables. Genes are given as human symbols even where the study used another organism, and not in the table's order.

Genes (7): GC, JUP, LTF, PAEP, QPCT, RELN, TFF2
Column: fnbeh-09-00190.nxml--Participant
Caption: except for EC in the real tDCS condition (coinciding with Phase 2) (see Table **6**)  Individual treatment outcomes for treated and untreated verbsLFGCGDGPECSPRLCKPG

Genes (8): CALCA, GC, JUP, LTF, PAEP, QPCT, RELN, TFF2
Column: fnbeh-09-00190.nxml--Unnamed_0
Caption: except for EC in the real tDCS condition (coinciding with Phase 2) (see Table **6**)  Individual treatment outcomes for treated and untreated verbsLFGCGDGPECSPRLCKPG

Paper: PMC4519773
